Gene lists read by software from the paper's tables and supplementary files (Rummagene). Names were converted to human gene symbols, whatever the organism studied; row order is not kept.

Genes (211): ADCY7 ARHGEF1 ARHGEF18 ARHGEF4 ASB12 ASB5 B4GALT1 BLOC1S6 C1GALT1C1 CABLES1 CALM3 CAMK2B CCK CCL20 CCNC CCR1 CCR2 CCR5 CDC14A CDC25B CDC27 CDO1 CHPT1 CHRNA7 CHST1 CHSY3 CLDN3 CLDN7 CNTN2 COL6A3 COL7A1 COL8A1 CPT1B CRB3 CSK CTSZ CUL5 CXCL2 CYP2D6 CYP2U1 CYP4F11 DEFB130A DGKB DLST DNAL4 DSG1 DSN1 DYNC1I1 DYNC1I2 EDN2 EDNRA EXOC8 EXOSC9 FAM153A FBXO5 FGF22 FGF5 FGF7 FKBP14 FLNB FYN GAB1 GABRA5 GNAI1 GNB1 GNB5 GNG5 GNG7 GNG8 GNGT2 GPAT4 GSPT2 GTF3C3 H2AC18 H2AC19 H2BC11 H2BC17 H3C1 H3C2 H3C6 H3C7 H4C14 H4C3 H4C9 HBG2 HDAC5 HLA-DRB1 HNRNPC HPRT1 IDS IL7 IRAG1 IRF5 IRF8 IRS1 ITGAL ITGB7 JAG2 JAM3 KCND1 KCNS1 KIF4A KLB KRAS LEFTY2 LGMN LIG1 LIN37 LMAN1 LPIN3 LSM4 MAG MAGOH MAP2K2 MAP3K1 MAPK10 MAPK7 MAPKAPK2 MAPKAPK3 MAPRE1 ME1 MED16 MED27 MNAT1 MT-ND1 MUC15 NCBP1 NDUFA6 NEK2 NELFE NINL NUP37 NUP85 OBSCN ORC1 ORC3 PAPSS1 PDCD1 PDPK1 PGAM2 PIK3R1 PIP4K2B PLXNA1 POLR2L PPARA PPP1CB PPP2R1A PRIM2 PRKAR1A PRKAR2A PRKAR2B PRKCH PSMA5 PSMA7 PSMA8 PSMB5 PSMB6 PSMB8 PSMB9 PSMC1 PSMC2 PSMC4 PSMC5 PSMD12 PSMD13 PSMD14 PSMD2 PSMD3 PSMD4 PSMD5 PSMD7 PTEN RARA RFC3 RFC4 RPL15 RPL17 RPL22 RPS15A RPS2 SDHB SEH1L SKIL SLBP SLC19A1 SLC25A6 SLC26A7 SLC2A4 SLC6A6 SNAPIN SNRPD1 SNRPF SNW1 SRSF9 ST8SIA4 STAT1 STAT5B STK26 SYK TAB2 TAF6 TCEA1 TFDP1 TIAM1 TJP2 TLN1 TNNI2 TUBA1B UBE2N UNC5C WARS1
Column: pone.0123047.s007.xlsx-Table_S6_C2_CPREACTOME_trt_5_--Unnamed_48

Genes (199): ADCY8 ALYREF ARHGEF11 ARHGEF2 ARHGEF6 ASB13 ASB6 B4GALT2 CABLES2 CALR CAMK2A CAMK2D CCKAR CCL21 CCND3 CCR10 CCR6 CDC16 CDC25C CDC34 CERT1 CGA CHRNA9 CHST11 CLDN4 CLDN8 CNTN6 COL8A1 COL8A2 COL9A1 CPT2 CSGALNACT1 CTNNA1 CUL7 CXCL3 CYP2E1 CYP2W1 CYP4F12 DAB2 DEFB131A DGKD DNM1 DSG2 DYNC1I2 DYNLL1 E2F1 EDN3 EDNRB EGF ELOC ETFA EXOSC1 FAM153A FAU FGF23 FGF6 FGF8 FYN GABRA6 GMNN GNAI2 GNB2 GNG10 GNG7 GNG8 GNGT1 GOSR2 GRB2 GTF2A1 GTF3C4 H2AC19 H2AC20 H2BC12 H3C2 H3C3 H3C7 H3C8 H4C1 H4C11 H4C15 H4C4 HDAC1 HDAC6 HLA-DRB3 HNRNPD IDUA IL7R IMPDH1 IRF6 IRF9 IRS2 ITGAM KAT2A KCND2 KCNS2 KIF4B KIR2DL1 KRAS LIG3 LIN52 LSM2 LSM5 MAGED1 MAP2K1 MAPK1 MAPK11 MAPK8 MAPKAPK3 MAVS MBOAT1 MED1 MED17 MED29 MEF2A MIS12 MT-ND2 MUC16 NCBP1 NCBP2 NDUFA7 NEU1 NINL NOS1 NUP43 NUP88 OCLN OFD1 ORC2 ORC4 PAPSS2 PDCD1LG2 PGK1 PHLPP1 PIK3R2 PIP5K1B PLEKHG2 PLXNA2 PPARGC1A PPP1CC PPP2R1B PRKAR1B PRKAR2B PRKCQ PSMA1 PSMA6 PSMA8 PSMB1 PSMB6 PSMB7 PSMB9 PSMC1 PSMC2 PSMC3 PSMC5 PSMC6 PSMD13 PSMD14 PSMD2 PSMD3 PSMD4 PSMD5 PSMD6 PSMD8 PUM1 RAD23B RAP1A RARG RFC4 RFC5 RICTOR RPL11 RPL23 RPS20 SDHC SLC10A6 SLC19A2 SLC26A9 SLC2A5 SLC7A1 SMAD2 SNRPD2 SNRPG SNX2 SRRM1 SSRP1 STAT3 SYK TAB3 TAF9 TBL1X TEC TIAM2 TMED2 TNNI3 TPP1 TUBA1C UNC5D VIM WARS2
Column: pone.0123047.s007.xlsx-Table_S6_C2_CPREACTOME_trt_5_--Unnamed_49

Genes (204): ADCY9 AGPS ARHGEF12 ARHGEF3 ARHGEF9 ASB15 ASB7 B4GALT3 CALM1 CAMK2B CAMK4 CANX CCKBR CCL22 CCR2 CCR7 CD14 CD24 CDC20 CDC26 CENPU CHRNB2 CHST12 CLDN5 CLDN9 CNTNAP1 COL8A2 COL9A1 COL9A2 CREBBP CRLS1 CSGALNACT2 CTNNB1 CTSS CXCL5 CYP2F1 CYP39A1 CYP4F2 DEFB132 DET1 DGKE DNAJC6 DNM2 DSG3 DYNC1LI2 E2F1 E2F2 EDNRA EGFR ETFB EXOSC2 F2 FAU FGF3 FGF7 FGF9 GAB2 GABRB1 GNAI3 GNB3 GNG11 GNG8 GNGT1 GNGT2 GORASP1 GRB7 GSK3A GSPT2 GTF2A2 GTF3C5 H2AC20 H2BC13 H2BC21 H2BC26 H3C10 H3C3 H3C4 H3C8 H4C12 H4C2 H4C5 HDAC2 HDAC7 HELZ2 HLA-DRB5 HNRNPF HSPA1B IMPDH2 INPPL1 IRF7 ITGAV JAK1 KAT2B KCND3 KCNS3 KIR2DL2 KL L1CAM LIG4 LIN54 LSM6 LY86 MAGOH MAN1A1 MAP2K2 MAPK14 MAPK3 MAPK8 MAPK9 MBOAT2 MED10 MED20 MED30 MEF2A MEF2C MIP MT-ND3 MUC17 NAGLU NCBP2 NDUFA8 NEU2 NFKB2 NFX1 NOS2 NUMA1 NUP50 NUP93 ORC3 ORC5 PAFAH1B1 PAK2 PDE1A PDPK1 PEDS1-UBE2V1 PGM1 PIP5K1C PLCG1 PLXNA3 PPP2R5D PREX1 PRKACA PRKAR2A PRKCA PRKCB PSMA2 PSMA7 PSMB1 PSMB10 PSMB7 PSMB8 PSMC1 PSMC2 PSMC3 PSMC4 PSMC6 PSMD1 PSMD14 PSMD2 PSMD3 PSMD4 PSMD5 PSMD6 PSMD7 PSMD9 RAB5C RAP1B RFC2 RFC5 RGS17 RORA RPA1 RPL12 RPL17 RPL23 RPL23A RPS21 RPS6KB2 SDHD SLC11A1 SLC19A3 SLC2A6 SLC32A1 SLC35D1 SLC7A10 SMAD3 SNX5 SRSF1 STAT5A SUPT16H TBL1XR1 TBP TIMM10 TLR1 TNNT1 TNRC6A TRIO TSPYL2 TUBA3C U2AF1 VAV1 WASL YARS1 YWHAB
Column: pone.0123047.s007.xlsx-Table_S6_C2_CPREACTOME_trt_5_--Unnamed_50

Genes (203): AGT ALB ARHGEF16 ARHGEF4 ASB16 ASB8 ATF1 B4GALT4 CALM2 CAMK2D CAMKK1 CCL11 CCL25 CCN2 CCR3 CCR8 CD180 CD36 CDC23 CGB5 CHRNB3 CHST13 CLDN6 COL17A1 COL1A1 COL9A1 COL9A2 COL9A3 CSNK1G2 CSPG4 CTNND1 CUL1 CXCL6 CYP2J2 CYP3A4 CYP4F3 DAD1 DEFB134 DGKG DNASE2 DSP DTX3L DUSP3 DYNC2H1 E2F3 EDNRB ELOB EPN1 ETFDH EXOSC3 F2R FGF4 FGF8 FGFR1 GABRB2 GBP1 GEMIN2 GNAS GNB4 GNG12 GNGT1 GNGT2 GSK3A GTF2B H2AX H2BC14 H2BC21 H3-4 H3C1 H3C10 H3C11 H3C4 H3C6 H4C13 H4C14 H4C3 H4C6 HDAC8 HDGF HLA-F HNRNPH1 HSPA8 INCENP IRAK1 IRF8 ITGAX ITPR2 JAK2 KCNF1 KCNV1 KIR2DL3 KLB LAMA1 LCK LIN9 LY96 MAN1A2 MAP2K1 MAPK1 MAPK3 MAPKAP1 MAPKAPK2 MBOAT7 MCF2 MED11 MED23 MED31 MEF2C METTL3 MLST8 MT-ND4 MUC19 MYO5B NCAN NDC80 NDUFA9 NEU3 NFKB2 NFKBIA NFX1 NME1 NMT1 NOS3 NUDT21 NUP54 NUP58 OFD1 ORC4 ORC6 PABPC1 PCM1 PDE1B PGM2 PIK3CA PITPNB PKP1 PLXNB1 PRKACB PRKAR2B PRKCD PRKCQ PSEN1 PSMA1 PSMA3 PSMA8 PSMB10 PSMB2 PSMB8 PSMB9 PSMC2 PSMC3 PSMC4 PSMC5 PSMD1 PSMD10 PSMD2 PSMD3 PSMD4 PSMD5 PSMD6 PSMD7 PSMD8 PSME1 RAPGEF3 RFC3 RGS19 RIPK2 RORA RORB RPA1 RPA2 RPL18 RPL23A RPS16 RPS23 SH3D19 SLC12A1 SLC16A1 SLC23A1 SLC2A7 SLC34A1 SLC7A11 SMAD4 SNRPD3 SNX9 SRSF11 SRSF2 STAT5B SULT1A1 SUPT4H1 THEM4 TIMM13 TLE1 TLR2 TNFAIP3 TNNT2 TNRC6B TUBA3D U2AF2 VAV1 WFS1 YARS2 YES1
Column: pone.0123047.s007.xlsx-Table_S6_C2_CPREACTOME_trt_5_--Unnamed_51

Genes (204): AKR1B1 APOA1 ARHGEF17 ARHGEF6 ASB17 ASB9 B4GALT5 BAD CALM3 CAMK4 CCL16 CCL27 CCR4 CCR9 CD4 CD72 CDC25A CDC27 CEP43 CGB8 CHAT CHRNB4 CHST14 CLDN7 COL1A2 COL9A2 COL9A3 CRB3 CREB1 CTSA CUL2 CXCL9 CYP1A1 CYP2R1 CYP3A43 CYP4F8 DCN DDOST DEFB135 DGKH DNM1 DUSP4 DYNC2LI1 DYNLL1 DZIP3 EGFR ELOA EPS15 ERCC6L EXOSC4 F11R F2RL1 FGF5 FGF9 FGFR2 FH GABRB3 GBP2 GEMIN4 GNAZ GNB5 GNG13 GNGT2 GTF2E1 H2AC18 H2AZ1 H2BC15 H3C11 H3C12 H3C2 H3C6 H3C7 H4C14 H4C15 H4C16 H4C4 H4C8 HBEGF HDAC9 HERPUD1 HLA-G HNRNPH2 HSPB1 IRAK2 IRF9 ITGB1 ITGB3BP ITPR3 ITSN1 KCNG1 KCNJ10 KCNV2 KIR2DL4 KRAS LAMB1 LYN MAML1 MAN1B1 MAP2K1 MAP2K2 MAPK3 MAPK7 MAPKAPK3 MDM2 MED12 MED24 MED4 MGLL MT-ND4L MTOR MUC2 MYD88 NCAN NCBP1 NDEL1 NDST1 NDUFAB1 NEU4 NFKB2 NFKBIA NFKBIB NME1-NME2 NMT2 NPM1 NUP42 NUP62 ORAI1 ORC5 PABPN1 PAFAH1B1 PAIP1 PCNA PCNT PHKA1 PIK3R1 PLCG1 PLEC PLXNB3 PRKACA PRKACG PRKCG PSEN2 PSMA2 PSMA4 PSMB1 PSMB2 PSMB3 PSMB9 PSMC1 PSMC3 PSMC4 PSMC5 PSMC6 PSMD10 PSMD11 PSMD3 PSMD4 PSMD5 PSMD6 PSMD7 PSMD8 PSMD9 PSME2 PTEN RAB11A RAPGEF4 RFC4 RGS20 RORC RPA2 RPA3 RPL13 RPL18A RPS17 RPS24 RPS27A RPS6KA1 SH3GL2 SLC12A2 SLC16A3 SLC23A2 SLC2A8 SLC34A2 SLC7A2 SMAD7 SNRPE SNU13 SORT1 SRSF2 SRSF6 SULT1A2 SUPT5H TIMM17A TLE2 TNRC6C TPM1 TRAF6 TRIB3 TRIM24 TUBA4A UPF3B VAV3 WIPI1 YWHAZ
Column: pone.0123047.s007.xlsx-Table_S6_C2_CPREACTOME_trt_5_--Unnamed_52

Genes (196): AKR1C4 AQP1 ARHGEF18 ARHGEF9 ASB2 ATG7 B4GALT6 BCL2L11 CALU CAMKK1 CCL17 CCL28 CCR5 CD46 CDC25B CDC42 CDC45 CHRFAM7A CHRM2 CHRND CHST15 CKB CLDN8 COL2A1 COL9A3 CRK CRTAP CTNNA1 CUL3 CXCR1 CYP2S1 CYP3A5 CYP4A11 CYP51A1 DEFB136 DEGS1 DGKI DHPS DNM2 DSE DUSP6 DYNLL1 DYNLL2 EPS15L1 EXOSC5 F2 F2RL2 FBXO17 FBXO5 FGF6 FGFR1 FGFR3 GABRG2 GBP4 GEMIN5 GNB1 GNG10 GNG2 GPR119 GTF2E2 H2AC19 H2BC17 H2BC26 H3-3A H3C12 H3C3 H3C7 H3C8 H4C1 H4C15 H4C5 H4C9 HAUS2 HES1 HNRNPK HRAS HSP90B1 IDH1 IRAK3 ISG15 ITGB2 KALRN KCNG2 KCNJ12 KHSRP KIF18A KIR2DS1 LAMC1 MALT1 MAML2 MAN1C1 MAP2K2 MAPK1 MAPK8 MED13L MED25 MED6 MEF2A MLST8 MT-ND5 MUC21 NCAM1 NCBP2 NCSTN NDST2 NDUFB1 NELFCD NFKB2 NFKBIA NFKBIB NLRC5 NME2 NSL1 NUDT21 NUP107 NUP85 ORC6 OSBP P2RX1 PAPOLA PARN PATJ PCM1 PCYT1A PDE3B PIK3R2 PLK1 PLXNC1 POLA1 POLR2A POT1 PRKACA PRKACB PRKCD PSENEN PSMA3 PSMA5 PSMB10 PSMB3 PSMB4 PSMC1 PSMC2 PSMC4 PSMC5 PSMC6 PSMD1 PSMD11 PSMD12 PSMD4 PSMD5 PSMD6 PSMD7 PSMD8 PSMD9 PSME1 PSME4 PTPRC RAB11FIP2 RFC5 RGS4 RPA3 RPL13A RPL18 RPL19 RPS18 RPS25 RPS6KA2 RXRA SACM1L SAR1B SDC1 SLC12A4 SLC16A8 SLC25A16 SLC2A9 SLC34A3 SLC7A3 SMURF1 SNAP23 SNRPF SRSF3 SRSF7 SULT1A3 TAF1 TBC1D8B TCEA1 TIMM17B TLE3 TP53 TPM2 TSC2 TUBB1 TXN XBP1 ZMYM2 ZNF473
Column: pone.0123047.s007.xlsx-Table_S6_C2_CPREACTOME_trt_5_--Unnamed_53

Genes (189): AKR1D1 AQP10 ARHGEF2 ASB3 B2M BCR BCS1L BRAF CAP1 CCL19 CCL3 CCR6 CD55 CDC25C CDC6 CDH15 CHAT CHRNA1 CHRNE CHST2 CKM CLDN9 CNR1 COL3A1 COLGALT1 CRKL CRTAP CTNNB1 CUL5 CXCR2 CYP2U1 CYP3A7 CYP7A1 DEFB4A DEGS2 DGKK DOHH DTNBP1 DUSP7 DYNLL2 E2F1 EXOSC6 EXT1 F2R F2RL3 FBXO2 FEN1 FGF7 FGFR2 FGFR4 FOXO1 GABRG3 GBP5 GEMIN6 GNB2 GNG11 GNG3 GRP GTF2F1 H2AC20 H2BC26 H3-4 H3C1 H3C10 H3C4 H3C8 H4C1 H4C11 H4C2 H4C6 HES5 HNRNPL HSP90AA1 HSPA5 ICAM1 IDH2 IRAK4 ISG20 ITGB3 JUP KCNG3 KCNJ15 KIF20A KIR2DS2 MAML3 MAN2A1 MAP2K3 MAP3K7 MAPK1 MAPK3 MAPK9 MCF2 MED14 MED26 MED7 MEF2C MMP9 MT-ND6 MT2A MTOR MUC3B NCAN NDST3 NDUFB10 NELFA NET1 NFKBIA NFKBIB NFX1 NLRX1 NME4 NOD1 NUDC NUP133 NUP88 PABPN1 PATL1 PCF11 PCNA PCNT PCYT1B PDE10A PDPK1 PHKA2 PIK3R3 PLK4 PLPP1 PLXND1 POLA2 POLR2B PRKACB PRKACG PRKCQ PSMA4 PSMA6 PSMB2 PSMB4 PSMB5 PSMC2 PSMC3 PSMC5 PSMC6 PSMD1 PSMD10 PSMD12 PSMD13 PSMD5 PSMD6 PSMD7 PSMD8 PSMD9 PSME1 PSME2 PSMF1 RAC1 RELA RPA1 RPL14 RPL18A RPS26 RPS6KA3 RXRA RXRB SCARB1 SDC2 SLC12A5 SLC25A32 SLC30A1 SLC36A1 SLC7A5 SMURF2 SNAPIN SNRPG SRSF4 SUCLA2 SULT1A4 SYNJ1 TAF10 TERF1 TFRC TIMM22 TLE4 TPM3 TUBB2A TXNIP TXNL4A WEE1 XAB2 YIF1A
Column: pone.0123047.s007.xlsx-Table_S6_C2_CPREACTOME_trt_5_--Unnamed_54

Genes (186): ALAS1 AQP2 ARHGEF25 ASB4 BAD CALM1 CAPZA1 CCL2 CCL3L1 CCR7 CDC26 CDC42 CDC7 CDH2 CDK1 CHRFAM7A CHRNA2 CHRNG CHST3 CKMT1A CNOT9 CNR2 COL17A1 COL4A1 COLGALT2 COP1 CTNND1 CTRB1 CUL7 CXCR3 CYP2W1 CYP46A1 CYP7B1 DECR1 DEFB4B DGAT1 DGKQ DOLK ELK1 EXOSC7 EXT2 F2RL1 FADD FBXO27 FFAR1 FGF8 FGFR3 FOXO1 FOXO3 FTH1 GABRR1 GBP6 GEMIN7 GINS1 GNB3 GNG12 GNG4 GTF2F2 H2BC21 H3-4 H3C10 H3C11 H3C2 H3C6 H4C12 H4C16 H4C2 H4C3 H4C8 HEY1 HLA-DMA HNRNPM HYOU1 IDH3A IFI27 INS ITGB4 ITPR2 JAK1 KCNG4 KCNJ16 KIF23 KIR3DL1 MAD1L1 MAMLD1 MANEA MAP2K4 MAPK3 MAPKAP1 MAPKAPK2 MED15 MED27 MED8 MMRN1 MTOR MUC4 MYD88 NCAM1 NDST4 NDUFA1 NDUFB2 NET1 NFKBIA NFKBIB NOD1 NOD2 NR4A1 NRAS NT5C NUF2 NUP153 NUP93 OPRM1 OTUD5 PALS1 PAPOLA PCYT2 PDE11A PHKB PIK3C3 PKMYT1 PLK1 PLPP3 POLD1 POLR2A POLR2C PPP2CA PPP2R1A PRKACG PRKAR1A PSMA5 PSMA7 PSMB3 PSMB5 PSMB6 PSMC3 PSMC4 PSMC6 PSMD1 PSMD10 PSMD11 PSMD13 PSMD14 PSMD6 PSMD7 PSMD8 PSMD9 PSME1 PSME2 PSME4 PTK2 PTPRC RASGRF1 RBX1 RIPK2 RPA2 RPL15 RPL19 RPL21 RPS27A RPS6KA5 RXRG SDC1 SDC3 SERPINE1 SLC12A6 SLC2A1 SLC30A2 SLC36A2 SLC7A6 SNU13 SNUPN SNX2 SP1 SRSF5 SULT1B1 SYNJ2 TAF11 TERF2 TGOLN2 TIMM23B TPM4 TUBB2B UBA52 UBE2N ZBTB17
Column: pone.0123047.s007.xlsx-Table_S6_C2_CPREACTOME_trt_5_--Unnamed_55

Genes (180): ALB AQP3 ARHGEF3 ASB5 BCL10 C1GALT1 CALM2 CAPZA2 CCL20 CCL3L3 CCR8 CDCA8 CDH4 CFB CHN1 CHRNA1 CHRNA3 CHST5 CKMT1B CNOT12 COL4A2 CRB3 CREB1 CTRB2 CXCL1 CXCR4 CYBA CYP39A1 CYP4A11 CYP8B1 DGAT1 DGAT2 DOLPP1 EGF EXOSC8 F11R F2RL2 FAS FBXO3 FFAR2 FGF9 FGFR4 FMOD FOXO1 FOXO3 FOXO4 FTL GABRR2 GBP7 GINS2 GNB4 GNG13 GNG5 GSPT2 GTF2H1 H3-3B H3C11 H3C12 H3C3 H3C7 H4C13 H4C14 H4C16 H4C3 H4C4 H4C9 HEY2 HLA-DMB HNRNPR IDH3B IFI35 IGFBP1 IQGAP1 ITGB5 ITPR3 JAK2 KCNH1 KCNJ2 KIF2A KIR3DL2 LIG1 MAD2L1 MAP2K1 MAP2K6 MAPKAP1 MAPKAPK3 MAX MCFD2 MDM2 MED16 MED30 MED9 MIB1 MUC5AC NDUFA10 NDUFB3 NFKB2 NGEF NOD1 NOD2 NR4A1 NRTN NT5C1A NUDT21 NUP107 NUP155 NUP58 OAS1 P3H2 PARD3 PCBP1 PCBP2 PDE1A PDGFA PDPK1 PEMT PHKG1 PIK3CA PLK4 PLPP2 POLA1 POLD2 POLR2B POLR2D PPP2CA PPP2CB PRKACA PRKAR1A PRKAR1B PSMA6 PSMA8 PSMB4 PSMB6 PSMB7 PSMC4 PSMC5 PSMD1 PSMD10 PSMD11 PSMD12 PSMD14 PSMD2 PSMD7 PSMD8 PSMD9 PSME1 PSME2 PSME4 PSMF1 RAC1 RASGRF2 ROCK1 RPA3 RPL24 RPS19 RPS27A SDC1 SDC4 SKP1 SLC12A7 SLC2A3 SLC30A3 SLC38A1 SLC7A7 SNX5 SRSF6 STRAP SUCLG1 SULT1C2 TAB1 TAB2 TAF12 TERF2IP TGS1 THRA TIMM44 TPD52 TPTE2 TUBB3 VCL
Column: pone.0123047.s007.xlsx-Table_S6_C2_CPREACTOME_trt_5_--Unnamed_56

Genes (182): AMACR AQP4 ARHGEF4 ASB6 BLK C1GALT1C1 CALM3 CAV1 CCL21 CCL4 CCR9 CDC27 CDK1 CFD CHN2 CHRNA2 CHRNA4 CHST6 CKMT2 COL4A3 CTNNA1 CTSG CXCL10 CXCL8 CXCR5 CYBB CYP3A4 CYP4B1 DGAT2 DLG1 DPAGT1 ENPP7 EXOSC9 F13A1 F2RL3 FASLG FBLIM1 FBXO4 FFAR3 FGFR1 FOXO1 FOXO3 FOXO4 GAB1 GAK GH1 GINS4 GLB1 GLRA1 GNB5 GNG2 GNG7 GTF2H2 H2AC18 H2AC4 H3C12 H3C4 H3C8 H4C1 H4C11 H4C15 H4C4 H4C5 HEYL HLA-DOA HNRNPD HNRNPU HSPA2 IDH3G IFI6 ISL1 ITGB6 JAK3 KCNH2 KCNJ3 KIF2B KLRC1 KRAS LYN MAD2L2 MAP2K2 MAP2K7 MAPRE1 MCM10 MDM2 MED17 MED31 MEF2A MGAT1 MIB2 MLST8 MUC5B MX1 NCOA1 NDUFA11 NDUFB4 NFKBIA NGF NHP2 NOD2 NRAS NT5C1B NUP107 NUP133 NUP188 NUP42 OAS2 OBSCN P3H3 PARD6A PCBP2 PDE1B PDGFB PEDS1-UBE2V1 PGS1 PHKG2 PHLPP1 PIK3CB PIN1 POLA2 POLD3 POLR2C POLR2E PPM1L PPP2CA PPP2CB PPP2R1A PRKAR1B PRKAR2A PRKAR2B PRNP PSMA7 PSMB1 PSMB5 PSMB7 PSMB8 PSMC5 PSMC6 PSMD10 PSMD11 PSMD12 PSMD13 PSMD2 PSMD3 PSMD8 PSMD9 PSME1 PSME2 PSME4 PSMF1 RAC2 RPL17 RPL21 RPL24 RPL26 RPS27A SDC2 SLC13A1 SLC30A5 SLC38A2 SLC46A1 SLC7A8 SMARCD3 SNX9 SRSF7 STUB1 SUCLG2 SULT1C4 TAB2 TAF13 TCEA1 THRB TIMM50 TINF2 TPD52L1 TPR TUBB4A UBA52 UST VAC14 VIM XRN1
Column: pone.0123047.s007.xlsx-Table_S6_C2_CPREACTOME_trt_5_--Unnamed_57

Genes (180): AMN AQP5 ARHGEF6 ASB7 BLMH CALR CAMK4 CBX5 CCL22 CCL5 CDC45 CDK19 CDK2 CEP43 CFH CHRNA3 CHRNA5 CHST7 CNDP2 COL4A4 CTNNB1 CXCL11 CXCR6 CYP3A43 CYP4F11 DEPDC1B DET1 DLG3 DPM1 ECHS1 ELANE ELOC EXTL3 F2 FBXO44 FERMT2 FFAR1 FGFR2 FNTA FOXO3 FOXO4 FPR2 FRS2 FURIN GBF1 GH2 GLCE GLRA2 GMNN GNG10 GNG3 GNG8 GRB2 H2AC19 H2AC6 H2BC26 H3C10 H3C6 H4C1 H4C12 H4C2 H4C5 H4C6 HIF1A HLA-DOB HNRNPUL1 HSPA1B IFIT1 ITGB7 ITPR2 KCNH3 KCNJ4 KDELR3 KIF2C KLRD1 KRAS L2HGDH LMNA MAG MAP3K1 MAPK1 MBD4 MCM2 MED18 MED4 MEF2C MGAT2 MLST8 MNAT1 MTOR MUC6 MX2 MYC NCOA2 NDUFA12 NDUFB5 NFKBIB NGFR NT5C2 NUP133 NUP205 NUP37 OAS3 P4HB PARD6B PCF11 PCNA PDE2A PDE4B PDPK1 PECAM1 PELI1 PHOSPHO1 PIK3CA PIK3R1 PIN1 PKLR POLD4 POLE POLR2A POLR2D POLR2F POMC PPP2CB PPP2R1A PPP2R1B PRKACA PRKAR2A PRKAR2B PRKD1 PRSS2 PSMA8 PSMB10 PSMB6 PSMB8 PSMB9 PSMC6 PSMD1 PSMD11 PSMD12 PSMD13 PSMD14 PSMD3 PSMD4 PSMD9 PSME1 PSME2 PSME4 PSMF1 PSPN RELA RHOA RPL26 RPL26L1 RPS2 RPS27A SATB1 SDC3 SDCCAG8 SELENOI SLC13A2 SLC30A7 SLC38A3 SLC5A6 SLC7A9 SORT1 SREBF1 SRSF9 SULT1E1 TAB3 TAF4 TFDP1 TIMM8A TRAF6 TUBB4B TXNDC5 VCAN VDR WDR77 XAB2
Column: pone.0123047.s007.xlsx-Table_S6_C2_CPREACTOME_trt_5_--Unnamed_58

Genes (173): ACKR3 ALYREF ANGPTL4 AQP6 ARHGEF9 ASB8 BEX3 BLNK CANX CASP2 CCL25 CCL7 CD2 CDC6 CDK4 CFHR3 CHRNA4 CHRNA6 CHST9 COL4A5 CPS1 CTNND1 CXCL12 CYP3A5 CYP4F12 DEPDC7 DPM2 DTX3L ECI1 EPB41L1 ETNK1 F2 F2R FBXO6 FFAR2 FGFR1OP2 FGFR3 FLNC FOXO4 FRS2 FRS3 FURIN GAS2 GAST GHR GJA1 GLRA3 GNG11 GNG4 GNGT1 GNS GORASP1 GRB2 GSK3A GTF2H3 H2AC20 H2AC7 H3C11 H3C7 H4C13 H4C16 H4C2 H4C3 H4C6 H4C8 HLA-DPA1 HSPA8 IFIT2 ITGB8 ITPR3 JAG1 KCNH4 KCNJ5 KHSRP KLRK1 KNTC1 LCK LDHA LMNB1 MAP3K7 MAPK3 MCM3 MDC1 MED19 MED6 MERTK MGAT3 MTOR MUC7 MYD88 NCK1 NCOA3 NCOR1 NDUFA13 NDUFB6 NEDD1 NOD1 NT5C3A NUP153 NUP210 NUP43 OAS1 OASL PARD6G PCOLCE PDE3A PDE4C PELI2 PF4 PHF5A PHLPP1 PIK3R1 PIK3R2 PITPNB PKM PLCG1 POLA1 POLE POLE2 POLR2B POLR2E POLR2G PPP2R1A PPP2R1B PPP2R5A PRKAR2B PSAP PSMB1 PSMB2 PSMB7 PSMB9 PSMC1 PSMD1 PSMD10 PSMD12 PSMD13 PSMD14 PSMD2 PSMD4 PSMD5 PSME1 PSME2 PSME4 PSMF1 PTGIS PTK2 RAB11A RHOB RIPK1 RPL26L1 RPS20 SDC4 SKP1 SLC13A3 SLC30A8 SLC38A4 SOS1 SPTAN1 SSNA1 STX4 SULT2A1 TAF4B TBL1X TGFB1 THTPA TIMM8B TLR1 TP53 TRAF6 TRAT1 TUBB6 VAMP2 XPA
Column: pone.0123047.s007.xlsx-Table_S6_C2_CPREACTOME_trt_5_--Unnamed_59

Genes (173): ANKRD1 AQP7 ASB9 AVP BTK CASP3 CCL27 CCR1 CCT2 CD36 CDC7 CDK5 CDK5RAP2 CFI CHRNA5 CHRNA7 CHSY1 COL5A1 COLGALT1 CSAD CX3CL1 CXCL13 CXCL8 CYP3A7 CYP4F2 DCC DLC1 DPM3 DZIP3 ELOB ELOVL1 ETNK2 F2RL2 FBXW11 FFAR3 FGFR2 FGFR4 FKBP14 FRS2 GAB1 GABBR1 GCG GJA10 GLRB GNG12 GNG5 GNGT2 GPC1 GRB2 GRB7 GSN GTF2H4 H2AC18 H2AC8 H2BC21 H3C12 H3C8 H4C3 H4C4 H4C8 H4C9 HGS HJURP HLA-DPB1 HSPB1 IFIT3 ILK INCENP JAG2 JAM2 KCNB1 KCNH5 KCNJ6 KLHDC3 LDHB LILRA1 MAPK1 MCM4 MED20 MED7 MGAT4A MGMT MLST8 MMP1 MSN MUCL1 NCK1 NCOA6 NCOR2 NCSTN NDUFA2 NDUFB7 NEK2 NFKB2 NFKBIA NOD2 NT5E NUP155 NUP214 NUP85 OAS2 OBSCN PCOLCE2 PDE3B PDE4D PELI3 PFN1 PIAS1 PIK3CA PIK3R2 PIK3R4 PLA2G10 POLA2 POLE2 POLR2A POLR2C POLR2F POLR2H POM121 PPP2CA PPP2R1B PPP2R5B PPP2R5D PRKCA PRKCI PSMB10 PSMB3 PSMB8 PSMC1 PSMC2 PSMD10 PSMD11 PSMD13 PSMD14 PSMD2 PSMD3 PSMD5 PSMD6 PSME2 PSME4 PSMF1 PTEN RAB11FIP2 RAF1 RHOC RNF125 RPL18 RPS21 RPS27A SDCCAG8 SGMS1 SGSH SLC13A5 SLC31A1 SLC38A5 SOS2 STK24 SULT2B1 TAF5 TBC1D8B TBL1XR1 TBXAS1 TGFBR1 TIMM9 TLR2 TPK1 TPR TUBA1A UBA52 UBE2N USP11 VAMP7 XPC
Column: pone.0123047.s007.xlsx-Table_S6_C2_CPREACTOME_trt_5_--Unnamed_60

Genes (165): APOA1 AQP8 ATF1 AVPR1A BTLA CASP9 CCL28 CCR10 CCT3 CD47 CDCA8 CDK5R1 CDK6 CHRNA6 CHRNA9 CHSY3 CHUK COL5A2 COLGALT2 COP1 CTH CX3CR1 CXCL16 CYP46A1 CYP4F3 DSCAM ECT2 EDEM1 ELOVL2 ERAP1 F2RL3 FBXW7 FGFR3 FIG4 FPR2 FRS2 FRS3 GABBR2 GCG GCGR GJA3 GNG13 GNG7 GPC2 GRB2 GSK3A GZMB H2AC14 H2AC19 H3C10 H3C15 H4C11 H4C4 H4C5 H4C9 HCK HLA-DQA1 HRAS HTR3A IAPP IFITM1 ITGB3BP JAM3 JUN KCNC2 KCNH6 KCNJ9 KHSRP LILRB1 LMNA LYN MAP2K1 MAPK10 MCM5 MED21 MED8 MGAT4B MNAT1 MTOR NCAM1 NCK2 NCOR1 NCSTN NDUFA3 NDUFB8 NEDD4 NFKBIA NFKBIB NINL NRAS NT5M NUP188 NUP35 OAS3 OMG PAFAH1B1 PATJ PDE5A PDYN PELI1 PIK3R1 PIK3R3 PLA2G12A PLEK PLOD1 PML POLD1 POLR2B POLR2D POLR2G POLR2I PPM1A PPM1B PPP2CA PPP2CB PPP2R5C PPP2R5D PRIM1 PRKCD PSMB2 PSMB4 PSMB9 PSMC2 PSMC3 PSMD11 PSMD12 PSMD14 PSMD2 PSMD3 PSMD4 PSMD6 PSMD7 PSME4 PSMF1 PVR RELA RHOG RICTOR RNF135 RPL18A RPL22 RPS23 RPS27A RPS6KA5 SGMS2 SLC14A1 SLC39A1 SLC3A1 SQSTM1 SSNA1 ST3GAL1 SULT4A1 TAF6 TFRC TGFBR2 TGS1 TJP1 TOMM20 TUBA4A U2AF1 UBA52 VAMP8 VASP VBP1 VCAN
Column: pone.0123047.s007.xlsx-Table_S6_C2_CPREACTOME_trt_5_--Unnamed_61

Genes (158): APOA2 AQP9 ATF2 AVPR1B BTRC CCL3 CCR2 CCT4 CD48 CDK1 CDK7 CDK8 CHRNA7 CHRNB2 CNPY3 COL6A1 COXFA4 CSGALNACT1 CXCL1 CXCL2 CYP4A11 CYP4F8 DAO DSCAML1 EDEM2 ELOVL3 F5 FAM13A FBXO17 FBXW8 FGFR4 GAB1 GABRA1 GAL3ST1 GAST GH1 GHRL GJA4 GNG2 GNG8 GPC3 GSK3A H1-0 H2AC20 H2BC1 H3C11 H3C14 H4C11 H4C12 H4C5 H4C6 HERC5 HLA-A HLA-DQA2 HRAS HSP90AA1 HTR3B IFITM2 IHH ITGB1 KAT2A KCNG2 KCNH7 KIF18A KLK2 LAMA1 LILRB2 MAD1L1 MAP2K1 MAP2K2 MAPK11 MCM6 MED22 MEN1 MGAT4C MPG NCAN NCOR2 NDUFB9 NECTIN1 NEURL1 NFKBIB NFKBIE NR4A1 NRAS NUMA1 NUP205 NUP37 OASL OLR1 PAICS PDE6A PELI2 PF4 PIK3R2 PLA2G4A PLAAT3 PLEKHG2 PLG PLK1 PLOD2 POLD2 POLR2C POLR2E POLR2H POLR2J POT1 PPP2CB PPP2R1A PPP2R5D PRIM2 PRKAA1 PRKCD PRKCE PSMB3 PSMB5 PSMC1 PSMC3 PSMC4 PSMD12 PSMD13 PSMD2 PSMD3 PSMD4 PSMD5 PSMD7 PSMD8 PSMF1 RAE1 RELA RIPK1 RND1 RPL19 RPL27 RPS24 RPS27 RPS27A RPS6KB2 SGPL1 SLC14A2 SLC39A10 SLC3A2 SOS1 ST3GAL2 TAF9 TGIF1 TGOLN2 TIAM1 TJP2 TOMM22 TPMT TUBA1A TUBB U2AF2 UBA52 WAS XRN2 YIPF6
Column: pone.0123047.s007.xlsx-Table_S6_C2_CPREACTOME_trt_5_--Unnamed_62

Genes (159): APOA5 ARHGEF9 ATG12 AVPR2 C3 CCL3L1 CCR3 CCT5 CD58 CDK2 CDKN1A CDON CHRNA9 CHRNB3 COL6A2 CR1 CSGALNACT2 CXCL10 CXCL3 CYP4B1 CYP51A1 DBH EDEM3 ELOVL4 F11R F8 FAM13B FBXO2 FOXO1 GABRA2 GALC GAN GCG GHRL GHSR GJA5 GNG3 GNGT1 GPC4 GRB10 GRB2 H1-1 H2BC21 H2BC3 H3C12 H3C13 H4C12 H4C13 H4C6 H4C8 HGF HLA-DRB1 HRAS HTR3C IFITM3 IRS1 ITGB4 ITPR2 KAT2B KCNH8 KCNJ11 KIF20A KLKB1 LAMA2 LILRB3 LSM10 MAD2L1 MAP2K2 MAPK1 MAPK14 MBTPS1 MCM7 MED23 MGAT5 MIS18A MRE11 MYC NDUFA5 NDUFC1 NECTIN2 NOD1 NR2F2 NR4A1 NRAS NRCAM NUMB NUP210 NUP43 OFD1 PDE3B PDE6B PECAM1 PELI3 PFAS PIK3R3 PLA2G1B PLCB1 PLOD3 PLXNB1 PMF1 POLD3 POLR2D POLR2F POLR2I POLR2K POTEM PPBP PPP2R1A PPP2R1B PPP2R5E PRDM4 PRKAA2 PRKCG PSMA1 PSMB4 PSMB6 PSMB8 PSMC2 PSMC4 PSMC5 PSMD13 PSMD14 PSMD3 PSMD4 PSMD5 PSMD6 PSMD8 PSMD9 PTAFR RAD21 RANBP2 RIPK1 RIPK2 ROCK1 RPL22 RPL23 RPL27 RPL27A RPS25 RPS27A SGPP1 SKP1 SLC15A1 SLC39A2 SLC43A1 SPTA1 ST3GAL3 TBP TGIF2 THEM4 TIAM2 TOMM40 TPD52 TUBA4A TUBB4A UGDH UPF3B VIM ZAP70
Column: pone.0123047.s007.xlsx-Table_S6_C2_CPREACTOME_trt_5_--Unnamed_63

Genes (153): APOB ATG5 ATP10A BDKRB1 CALM1 CCL3L3 CCR4 CCT6A CD63 CDK4 CDKN1B CEBPB CHRNB2 CHRNB4 COL6A3 CREB1 CSPG4 CXCL11 CXCL5 CYP4F11 CYP7A1 DBT EIF5A ELOVL5 FBLIM1 FBXO27 FCER1G FGD1 FOXO3 GABRA3 GBA1 GCGR GJA8 GNA11 GNG4 GNGT2 GOSR2 GPC5 GRB2 GSK3A H1-5 H2AC18 H4C1 H4C13 H4C14 H4C8 H4C9 HECTD3 HLA-A HLA-DRB3 HMG20B HMGA1 IFNA1 IRS2 ITPR2 ITPR3 JUP KCNJ1 KCNS3 KIF23 LAMA5 LFNG LILRB4 LSM11 MAP2K4 MAPK3 MAPRE1 MBTPS2 MCM8 MED24 MIS18BP1 MLEC MUTYH NCOA1 NDUFA6 NDUFC2 NECTIN3 NOD2 NRAS NRG1 NRP1 NUP214 NUP50 P3H2 PAFAH1B1 PCK1 PDE1A PDE6G PDPK1 PF4 PLA2G2A PLCB2 PNP POLD4 POLR2E POLR2G POLR2J POLR2L PPBP PPIB PPP1CC PPP2CA PPP2R1B PPP2R3B PPP2R5D PREX1 PRKAB1 PRKCA PSEN1 PSMA2 PSMB5 PSMB7 PSMC3 PSMC5 PSMC6 PSMD14 PSMD2 PSMD4 PSMD5 PSMD6 PSMD7 PSMD9 PSME1 PTCH1 PTPN1 PTPN6 REC8 RIPK2 RPL21 RPL23A RPL27A RPL28 RPS26 RPS27A S100A12 SEC61A1 SGPP2 SKP2 SLC15A2 SLC39A3 SLC43A2 SPTAN1 ST6GAL1 TCEA1 TOMM5 TPD52L1 TRAF6 TRIB3 TRIM33 TUBB TUBB4B UGP2 XCL1
Column: pone.0123047.s007.xlsx-Table_S6_C2_CPREACTOME_trt_5_--Unnamed_64

Genes (155): APOC2 ATG7 ATP10B BDKRB2 CALM2 CCL4 CCR5 CCT7 CD9 CDK5RAP2 CDKN2A CEBPD CENPU CHRNB3 CHRND CHUK COL9A1 CREBBP CXCL12 CXCL6 CYP4F12 CYP7B1 DCN DDC EIF5A2 ELOC ELOVL6 FBXO3 FERMT2 FGA FGD2 FOXO4 GABRA4 GBA2 GHRL GJA9 GNA14 GNG5 GPC6 GPR119 GSK3A H1-2 H2AC18 H2AC19 H2BC5 H4C11 H4C15 H4C2 H4C9 HERC2 HLA-B HLA-DRB5 HRAS IFNA1 IFNA10 ITPR2 ITPR3 KCNJ10 KIF2A KPNA1 KRAS LAMA3 LAMB1 LEP LILRB5 LSM2 MAP2K6 MAPK7 MAPKAP1 MCM10 MDM2 MED25 MNAT1 MOGS NBN NCOA2 NDUFA7 NDUFS1 NECTIN4 NFYA NRG2 NRP2 NUP35 NUP54 ORAI1 P3H3 PABPC1 PCM1 PDE1B PDE9A PELI1 PF4V1 PIK3C3 PLA2G2D PLCB3 PLIN1 POLE POLR2F POLR2H POLR2K POM121 PPAT PPIA PPP2CA PPP2CB PPP2R5D PRIM1 PRKAB2 PRKACA PRKCI PSEN2 PSMA3 PSMB6 PSMB8 PSMC4 PSMC6 PSMD1 PSMD2 PSMD3 PSMD5 PSMD6 PSMD7 PSMD8 PSME1 PSME2 PTCH2 PTEN PTPN2 PTPN6 RAC1 RIPK3 ROCK2 RPL23 RPL28 RPL29 RPS28 S100B SEC61A2 SERPINH1 SLC15A3 SLC39A4 SLC4A1 SMC1A SMPD1 SPTB ST6GALNAC2 TOMM7 TP53 TRIO TSC2 TUBB4A TXNDC5 UBA52 UGT1A1 XCL2
Column: pone.0123047.s007.xlsx-Table_S6_C2_CPREACTOME_trt_5_--Unnamed_65

Genes (149): APOC3 ATP10D B2M BRS3 CALM3 CCL5 CCR6 CCT8 CDC42 CDK6 CDKN2B CER1 CHRNB4 CHRNE CLTA COL9A2 CRP CXCL13 CXCL9 CYP4F2 CYP8B1 DIO1 DSE ELOVL7 F10 FBXO4 FGB FGD3 FLNC FRS2 GABRA5 GBA3 GHSR GJB1 GNA15 GNG7 GRP GUSB H1-3 H2AC19 H2AC20 H2BC26 H4C11 H4C12 H4C3 HDGF HLA-C HUWE1 IFNA10 IFNA14 IL17RD INS ITPR3 KCNJ11 KIF11 KIF2B KL KPNB1 LAMB2 LAMB3 MAGOH MAP3K3 MAPK8 MATK MCM2 MED26 MMP1 MPI MYBL2 NCOA3 NDUFA8 NDUFS2 NFYB NPM1 NRG4 NTHL1 NUMB NUP37 NUP62 ORC1 PCNT PDGFA PDPK1 PECAM1 PELI2 PIK3CA PLA2G2E PLCB4 POLE2 POLR2G POLR2I POLR2L PPARA PPP2CB PPP2R1A PRIM2 PRKACB PRKAG1 PSEN1 PSENEN PSMA4 PSMB7 PSMB9 PSMC5 PSMD1 PSMD10 PSMD3 PSMD4 PSMD6 PSMD7 PSMD8 PSMD9 PSME2 PSME4 PTH PTPN6 RAC2 RAE1 RELA RICTOR RNASEL RPL10 RPL23A RPL29 RPL3 RPS27A RPS6KA1 RRAS RRM1 SAA1 SEC61B SEH1L SLC15A4 SLC39A5 SLC4A2 SMC1B SMPD2 SPTBN1 ST6GALNAC3 TLL1 TOMM70 TUBB4B TUBG1 UBA52 UBE2D1 UGT1A3 UNC5A VAMP2 XCR1
Column: pone.0123047.s007.xlsx-Table_S6_C2_CPREACTOME_trt_5_--Unnamed_66

Genes (147): APOE ATP11A BAD C3 CALR CCL7 CCR7 CDK2 CDK7 CDKN2C CFL1 CHCHD4 CHRND CHRNG CLTC COL9A3 CTSB CXCL16 CXCR1 CYP4F3 DIO2 ELOB ENO1 EP300 F2 FBXO44 FGD4 FGG FMO1 FRS3 FYB1 GABRA6 GJB2 GLA GNA11 GNAQ GNG8 GXYLT1 H1-4 H2AC20 H2BC21 H3-4 H4C12 H4C13 H4C16 H4C4 HERPUD1 HLA-DPA1 IFNA14 IFNA16 INS INSR ITPR2 KCNJ12 KEAP1 KIDINS220 KIF15 KIF2C KLB LAMC1 LAMC2 LCK MAML1 MAP3K7 MAPK9 MCM3 MDM2 MED27 METTL3 MMP10 MYC NCOA6 NDUFA9 NDUFS3 NUP43 NUP85 OGG1 OIP5 ORC2 PAK1 PARN PDGFB PDIA3 PDPK1 PELI3 PHLPP1 PIK3CB PKMYT1 PLA2G2F PLA2G4A POLR2H POLR2J POMC POT1 PPARG PPP2R1A PPP2R1B PRKACG PRKAG2 PSEN2 PSMA1 PSMA5 PSMB8 PSMC1 PSMC6 PSMD10 PSMD11 PSMD4 PSMD5 PSMD7 PSMD8 PSMD9 PSME1 PSMF1 PTH1R RAC1 RAN RASGRF1 RBM8A RBPJ RIPK2 RPL10A RPL3 RPL30 RPS6KA2 RRM2 SEC61G SEMA3A SIKE1 SLC16A1 SLC39A6 SLC4A3 SMC3 SMPD3 SOCS1 SPTBN2 SRC ST6GALNAC4 STAT1 TLL2 UBE2D3 UGT1A4 UNC5B VAMP7 VAV1 VDAC1 YWHAE
Column: pone.0123047.s007.xlsx-Table_S6_C2_CPREACTOME_trt_5_--Unnamed_67

Genes (144): ARF1 ATP11B BCL10 C3AR1 CANX CCR1 CCR8 CDK5 CDKN1A CDKN2D CHRNE CLASP1 COMT COQ2 CREB1 CTSK CXCL2 CXCR2 CYP4F8 DIO3 ELOA ENO2 ESRRA F7 FBXO6 FMO2 FYN G3BP2 GAB1 GABRB1 GALNT17 GJB3 GLB1 GNA14 GNB1 GNGT1 GXYLT2 H2AC18 H2BC21 H3C15 H4C13 H4C16 H4C5 HLA-DPB1 HMGB1 HSP90B1 IFNA16 IFNA17 IQGAP1 IRS1 ITPR3 KCNJ14 KIF18A KLHL13 KNTC1 KRAS LIG1 LIMS1 LSM1 MAML2 MAP3K8 MAPKAPK2 MCM4 MED29 MLST8 MMP11 MNAT1 NCOR1 NDUFAB1 NDUFS4 NELFE NUP50 NUP88 ORC1 ORC3 PALB2 PDGFRA PDIA5 PDPK1 PGM3 PGR PIK3AP1 PIK3R1 PLA2G3 PLK1 POLR2I POLR2K PPARGC1A PPP1CA PPP2CA PPP2R1B PPP2R5D PRIM1 PRKAG3 PRKCA PSENEN PSMA2 PSMA6 PSMB9 PSMC2 PSMD1 PSMD11 PSMD12 PSMD5 PSMD6 PSMD8 PSMD9 PSME1 PSME2 PTH2 PYGB RAC1 RAF1 RANBP2 RASGRF2 RB1 RBBP4 RBX1 REL RPL30 RPL31 RPS27A RPS6KA1 RPS6KA3 RRM2B SEMA3E SLC16A10 SLC39A7 SLC4A4 SMPD4 SOCS3 SPTBN4 STAG1 TANK TAP1 THEM4 TPR TUBG1 UCHL5 UGT1A5 VAMP8 VAV3 VEGFD YWHAG
Column: pone.0123047.s007.xlsx-Table_S6_C2_CPREACTOME_trt_5_--Unnamed_68

Genes (143): ARF3 ATP11C BCL2 C5 CARD11 CCR10 CCR9 CDKN1B CDT1 CFD CHRNG CLTA COX17 CREB1 CRK CRMP1 CTSL CXCL3 CXCR3 CYP51A1 DLD ENO3 F9 FABP1 FBXW11 FMO3 FN1 GAB2 GABRB2 GDI1 GJB4 GM2A GNA15 GNB2 GNGT2 GRB2 H2AC18 H2AC19 H2BC9 H3C14 H3C15 H4C6 HAS1 HELZ2 HJURP HLA-DQA1 HMGB2 HSPA5 IFNA17 IFNA2 IRS2 ISL1 KCNJ15 KIF20A KL KLHL20 LIG1 LIG4 LIMS3 LRIG1 LSM2 MAML3 MAPK1 MAPK3 MAPKAPK3 MARCKS MCM5 MED30 MMP13 MTOR NCBP1 NCOR2 NDUFB1 NDUFS5 NELFCD NUP54 NUP93 ORC2 ORC4 PCNA PDGFRB PDIA6 PECAM1 PHLPP1 PIK3CD PIK3R2 PLA2G4A PLK4 PMM1 POLR2J POLR2L PPP1R1B PPP2CB PPP2R5A PRIM2 PRKCB PSMA3 PSMA7 PSMC1 PSMC3 PSMD10 PSMD12 PSMD13 PSMD6 PSMD7 PSMD9 PSME1 PSME2 PSME4 PTH2R PYGL RAC1 RANBP9 RELA RHEB RHOA RICTOR RNGTT RPL10 RPL31 RPS27A RPS29 RPS6KA2 RPS6KA5 SEMA4A SLC16A3 SLC39A8 SLC4A5 SP100 SPHK1 SPTBN5 STAG2 STAT1 TAP2 TAX1BP1 TK1 TNFRSF14 TRIM25 TUBG2 UGT1A6 USP9X YIPF6 YWHAE
Column: pone.0123047.s007.xlsx-Table_S6_C2_CPREACTOME_trt_5_--Unnamed_69

Genes (137): ATP12A BCL2L1 BMAL1 C5AR1 CASP9 CCR2 CDKN2A CENPA CFL1 CLTC COMT CS CSNK2A1 CTSS CXCL5 CXCR4 CYP7A1 DLG1 DLST DNAL4 EXT1 FADS1 FBXW7 FFAR4 FURIN FYN GABRB3 GDI2 GJB5 GNAQ GNB3 GNPAT GPBAR1 GRB2 H2AC19 H2AC20 H3C13 H3C14 H4C8 HAS2 HLA-DQA2 HSPA2 HYOU1 IFNA2 IFNA21 ILK ITPR2 KCNJ16 KIF22 KL KLB KLHL9 KPNA1 LSM3 MAMLD1 MAP2K1 MAPK3 MBD2 MCM6 MDH2 MED31 MEF2A MMP14 NCBP2 NDUFB10 NDUFS6 NELFA NOTCH2 NR4A1 NUP58 NUP62 ORC3 ORC5 PDPK1 PIK3CA PIK3R1 PIK3R4 PLA2G4C PLCG1 PMM2 POLB POLR2K POM121 PPP2CA PPP2R1A PPP2R5B PRKCG PSMA4 PSMA8 PSMC2 PSMC4 PSMD11 PSMD13 PSMD14 PSMD7 PSMD8 PSME1 PSME2 PSME4 PSMF1 PTHLH PTK2 PYGM RASGRF1 RBBP7 RDX RELA RFC2 RHOB RIPK2 RNMT RPL10A RPL11 RPL22 RPL24 RPS27A RPS6 RPS6KA1 RPS6KA3 RPS6KB2 S100A12 SEMA4D SLC16A7 SLC40A1 SLC4A7 SPHK2 SRC STAG3 STAT1 STAT2 TBK1 TK2 TRIB3 TUBGCP2 UBA52 UGT1A7 WWTR1
Column: pone.0123047.s007.xlsx-Table_S6_C2_CPREACTOME_trt_5_--Unnamed_70

Genes (140): ARSA ATP1A1 BIRC2 CALCA CBL CCR3 CDKN2B CENPC CLU CNTN1 CREB1 CSNK2A2 CXCL6 CXCR5 CYC1 CYLD CYP7B1 DLG3 DNM1 ENOPH1 EXT2 FASN FBXW8 FUT8 GABRG2 GJB6 GMIP GNA11 GNB1 GNB4 GPAM GSK3A H2AC20 H2BC11 H2BC21 H3C13 H4C14 H4C9 HAS3 HLA-DRB1 HRH2 IFNA21 IFNA4 IGF2 ITGB3BP ITPR3 KCNJ2 KIF23 KLB KPNB1 KRAS LNPEP LSM4 MAOA MAP2K2 MCM7 MED4 MEF2C MFNG MMP15 MYD88 NDUFB2 NDUFS7 NFX1 NOTCH3 NRAS NUP42 NUP85 ORC4 ORC6 PALS1 PATJ PAX6 PHLPP1 PIK3R1 PLA2G4D PLCG1 POLD1 POLR2L PPIA PPM1A PPP2CB PPP2R1B PPP2R5C PREB PRKACA PROS1 PSMA5 PSMB1 PSMC3 PSMC5 PSMD12 PSMD14 PSMD2 PSMD8 PSMD9 PSME2 PSME4 PSMF1 PTPN1 PVR RAE1 RAMP1 RASGRF2 RFC3 RHOC RNPS1 RPL12 RPL26 RPL32 RPS27A RPS3 RPS6KA1 RPS6KA2 RPS6KA5 RPS6KB1 RSF1 RXRA S100B SEMA5A SH2B2 SKP1 SLC16A8 SLC25A1 SLC41A1 SLC4A8 SPTLC1 ST8SIA2 SUMO1 SUN2 TNFAIP3 TUBGCP3 TXN TYK2 UBA7 UBE2C UBTF UGT1A8 VAV1 XPO1
Column: pone.0123047.s007.xlsx-Table_S6_C2_CPREACTOME_trt_5_--Unnamed_71

Genes (145): ARHGAP45 ARSB ATP1A2 BIRC3 CALCB CBLB CCR4 CDKN2C CENPH CGA CNTN2 COL1A1 CSNK2B CXCL9 CXCR6 CYP8B1 DAD1 DLG1 DNAJC5 DNM2 ETHE1 FBP1 FCGR1A FDFT1 GABRG3 GALNT1 GJB7 GNA12 GNB2 GNB5 GPAT2 H2BC12 H2BC21 H3C15 H4C11 H4C14 H4C15 HEXA HLA-DRB3 HRAS HTR4 IFNA4 IFNA5 IGF2BP1 IQGAP1 KCNB1 KCNJ3 KIF26A KRAS LIG1 LMNA LSM5 MAD1L1 MAOB MAP2K1 MAPK1 MCM8 MED6 MIB1 MMP16 MT-ND1 MYD88 NDUFB3 NDUFS8 NECTIN2 NFKB2 NOTCH4 NRG1 NUP88 ORC5 PACS1 PARD3 PCSK1 PIK3CA PLA2G4F PLCG2 POLD2 POLR2A PPP2R1A PPP2R5A PPP2R5D PRKAA1 PRKAR2B PRKCSH PRL PRPF4 PSAP PSMA1 PSMA6 PSMB10 PSMC4 PSMC6 PSMD13 PSMD2 PSMD3 PSMD9 PSME1 PSME4 PSMF1 RAMP2 RAN RAP1A RELA RFC4 RHOG RPL23 RPL24 RPL26L1 RPL32 RPS27 RPS27A RPS3A RPS6KA2 RPS6KA3 RPTOR RUVBL1 S100A12 SAA1 SEC31A SEMA6A SH2B3 SKP1 SKP2 SLBP SLC17A1 SLC25A10 SLC2A4 SLC41A2 SLC4A9 SNU13 SNW1 SPTLC2 ST8SIA4 SYCP1 TKFC TRAF2 TUBGCP5 TXNRD1 UBE2D1 UBE2E1 UGT1A9 USP18 VCAM1 YES1 ZFYVE9
Column: pone.0123047.s007.xlsx-Table_S6_C2_CPREACTOME_trt_5_--Unnamed_72

Paper: PMC4386824 (part 13 of 41)
